Paper: PMC4478501
Source: Rummagene, which extracts columns of genes from supplementary tables. Genes are given as human symbols even where the study used another organism, and not in the table's order.

Column: ajas-28-7-926.nxml--Nearest_gene
Caption: of association results, using a cut-off of the top 5 variances of 10-SNP windows (**Table 3**)  The additive QTL and SNP position that were detected for growth and carcass quality traits using BayesCπ analysisGRIA1PLCH2RAB6AMSGN1NUDT18LOC100141099NEBLMGC140224LOC520939ZNF226LOC100139888TOXLOC509345CYLDDLC1LOC100139637bta-mir-30aETS1CD9LMCD1LOC784783ST6GALNAC5MIR34ASEMA5ABTBD1COBL
Genes (12): CTNNBIP1 ETS1 FAM110B GRIA1 NAV2 PTPRA SESN3 TOX UBASH3B UBXN2B VPS16 ZFAND3

Column: ajas-28-7-926.nxml--Unnamed_7
Genes (9): ETS1 HTR1F NAV2 NMNAT1 PIK3CD PLET1 SORCS3 SPA17 TOX

Column: ajas-28-7-926.nxml--Unnamed_9
Genes (17): BTBD1 CD9 COBL CYLD DLC1 ETS1 GRIA1 LMCD1 MSGN1 NEBL NUDT18 PLCH2 RAB6A SEMA5A ST6GALNAC5 TOX ZNF226
